Paper: PMC10326635
Gene lists read by software from the paper's tables and supplementary files (Rummagene). Names were converted to human gene symbols, whatever the organism studied; row order is not kept.

Column: supplementary_table_3.xlsx-Supplementary_Table_S3-Supplementary_Table_S3_Table_of_the_number_of_binding_sites_and_p-values_for_the_9_enriched_TFs_can_be_included
Caption: Supplementary Table. S3. Table of the number of binding sites and p-values for the 9 enriched TFs can be included
Genes (10): EWSR1, EZH2, SMAD2, PCGF2, FOXA1, CTBP2, ONECUT2, MBD2, TF, HOXB13
